Paper: PMC11743917 (part 1 of 2)
Source: Rummagene, which extracts columns of genes from supplementary tables. Genes are given as human symbols even where the study used another organism, and not in the table's order.

Column: mmc10.xlsx-Supplementary_Table_2-Unnamed_2
Genes (27): TCF7 CLEC9A TCL1A CD163 NFKB1 BTK TREM2 HAVCR2 IL1B FCGR3A CD27 CD1C CD4 CCL4 APOE CD40 XBP1 CXCR4 CD83 CRTAM TNFRSF18 GZMA BCL6 SPP1 MKI67 CD80 FABP4

Column: mmc10.xlsx-Supplementary_Table_2-Unnamed_3
Genes (30): TNFRSF4 GZMB AICDA TMEM119 CCL3 FOXO1 APOC1 IGL BLK CST7 IL7R KLRD1 CCR7 CD86 SDC1 ITGAX XCR1 XCL2 NFKB2 FCGR3A TUBA1B MRC1 TNF LAG3 CD80 TOP2A CD1A MKI67 FCER1A BCL2A1

Column: mmc10.xlsx-Supplementary_Table_2-Unnamed_4
Genes (24): CYBB BLNK NCAM1 TIGIT TUBB KLF2 REL FCN1 GPNMB GZMH EBI3 CADM1 CD27 SIRPA CD40 UQCRH TNFRSF9 CXCL2 FOXP1 CD86 TUBA1B MARCO TOP2A P2RY2

Column: mmc10.xlsx-Supplementary_Table_2-Unnamed_5
Genes (15): GZMK TNFRSF9 TUBB CCL4L2 CXCR4 SMS CD79A CCL18 HEXB ITGAX H1-5 ICAM1 RELB PRDM1 EZR

Column: mmc10.xlsx-Supplementary_Table_2-Unnamed_6
Genes (9): H1-2 GNLY H1-5 CD79B IRF4 PDCD1 CSF1 PTGDS RELA

Column: mmc10.xlsx-Supplementary_Table_2-Unnamed_7
Genes (8): ITGAX NFKBID JCHAIN IL32 H1-4 SYK KLRG1 CTLA4

Column: mmc11.xlsx-Supplementary_Table_3-Unnamed_1
Genes (634): NSMCE1 CKS1B RGS19 HLA-DRA HSPD1 SSR2 CYBA TRABD RNASEH2A RAD51AP1 TMEM258 HMGN2 PCLAF NDUFS6 SRSF5 PHACTR1 CLEC2D CENPF ASPM OGA TUBA1B ANKRD37 PLEKHF2 LSM3 GRHPR MYO1G HSPA8 PSAP INPP5D MT-CO1 DUSP2 STMN1 PTPN18 IL4R ABLIM1 BTG1 TNFRSF13B MSN CD46 LUC7L3 VPREB3 CD99 MYC ATM DDX21 PRDM1 HLA-DPB1 LMAN2 KPNA2 HVCN1 GPSM3 TNFRSF13C ACAP1 TNFAIP8 CDC40 CDCA3 FBXO5 H3C2 MAP1LC3A MAPRE2 RRBP1 TRPM4 CYBC1 SNRPB CENPW EVL SERPINB1 HNRNPAB DTYMK ARL6IP1 B2M CALM1 ITSN2 OAS1 HMGB1 CUTA PPP2R5C BATF C12orf75 MT-CO3 CD22 CCND2 MEF2C MBP LY9 JUN FCMR SPTBN1 UFM1 ARL6IP5 OST4 ACTB NCOR1 VAMP2 FKBP11 PRDX4 CTSA GAPT HRK RPS12 H2AZ1 TMBIM6 PSMB8 XBP1 S100A11 TBC1D10C MS4A1 CKAP4 PSMB9 TRAF5 BSG ATP5MG TPX2 LYL1 MAP4K4 SNRPF LAT2 PRKCB TSC22D3 ID3 TCL1A CXXC5 SNRPD1 HMGA1 KIF20B SH3BGRL RHBDF2 SNX2 FLOT2 NCF1 DAAM1 TCEAL4 DENND6B PA2G4 CPNE5 CDKN3 VPS13C RANBP1 LGALS1 TMEM208 SAT1 CREB3L2 TXNDC11 EMB PDXK IL10 TPM2 SERP1 TFRC DUSP1 ATP5F1E CALR PRKDC ZMAT3 TMC6 SEC61A1 HNRNPM EDEM2 ABRACL EAF2 SKAP2 SRGN CYTH1 CKS2 HERPUD1 RSRP1 EPCAM MCM7 S1PR4 PDIA4 ADD1 PPIB WDR43 SELENOM USP1 MAD2L1 HM13 BTG2 DNAJB9 HLA-DMA ACADVL PCED1B GNAI2 ARFGAP3 CHI3L2 MYCBP2 TNFRSF17 ENO1 MTSS1 PDE4B RIPOR2 MACF1 AKAP13 SCIMP PTPN6 MYH9 H1-3 SPIB LYAR SLAMF7 PTMA MAP3K1 SMIM14 H2AC14 BANK1 CCT5 FXYD5 NUDT22 SLC2A3 MZB1 ATP5IF1 VOPP1 MOB3A NT5C RPN2 ADM PITX1 ATAD5 UQCC2 CSK LDHB UBE2S PLPP5 NFKBIA TPM3 SYNE1 TMED2 PNISR RAN LAX1 H2AC19 MANF SDF2L1 PXK TXNIP HLA-B CNPY3 MLEC CLSPN PRC1 RGS1 RABAC1 SPCS2 HHEX PHIP CCDC50 DNAJC1 FKBP2 LY86 RASSF6 DEK CAT ESCO2 HLA-A HLA-DOB SRM LMO4 VIM RPS27 DDT MDH1 NANS MORC3 DOCK8 ATP2B1 NCAPG HCST SUB1 SH3BGRL3 H1-2 IKZF3 RAC2 TMED9 ATP5MC1 RPS4Y1 NCOA3 MYDGF EVI2B DDOST ERLEC1 GLRX CACYBP RPL22L1 IER2 TUBB SNRPC PLEK STX7 CD79B GADD45A CDK1 BPTF PCNA LITAF HLA-DQB1 TMPO COPE RPL39 ARHGAP45 PYHIN1 CELF2 GNG11 TENT5C JPT1 H2AX ALOX5AP RGS2 DHFR MYL12A CD37 AQP3 HLA-DRB1 EMP3 CCNL1 PRDM2 PDIA3 SYNRG ACP5 SAMD9L CPEB4 SMC4 RCSD1 GUCD1 FOXN3 DUSP22 IGL SNX3 CRELD2 CAPG CD19 COTL1 TLE5 PRMT1 DUT NFKB1 TMEM156 DERL1 ATP5MK AHNAK SRSF2 QRSL1 ANXA6 BHLHE41 ADD3 DERL3 H2AC20 ATP6V1G1 JMJD1C CCNB1 SYK CCR10 SARAF TMSB4X TFEB SLC25A5 ATP2A3 HNRNPA2B1 GPX4 ARPC2 DBNL PHKB TXNDC15 SIPA1 BCL2 SP140L CD44 SP110 SNRPE CD69 CORO1A MT-ND4L NUSAP1 H3C8 CD52 TMC8 HLA-DPA1 SMC2 SF1 TLR10 TOP2A SERPINF1 MACROH2A1 TOMM7 ARF4 HLA-DRB5 NUCKS1 LRRFIP1 JUND PPP1R18 FLNA FGD2 DNAJC3 CDK4 H2AC12 PDIA2 CLPTM1L NOP56 TMEM59 MNDA IRF1 LMAN1 BLK SERPINB9 ANKRD44 TSPAN33 HLA-C RNF213 HLA-DQA2 TRIB1 SOCS3 SRPRB H1-5 JSRP1 SIL1 H1-4 JCHAIN BIN1 PCSK7 DNAJB11 BCL7A PTTG1 POLR2J3 SPC25 HSPA5 TYMS MDM4 CFLAR SWAP70 BIRC5 ELF1 CYTIP KLF6 RRM2 FCRLA AURKB LRPAP1 MT2A TAGAP WASHC4 RPL37 GMNN KDM4B CCNA2 CAP1 FAM107B KLF2 GRAP CDKN2D SNRPG SYTL1 CD81 TUBB4B S100A10 RASGRP2 NASP ARHGAP24 DDIT4 RAB11FIP1 REL CENPE STAT3 CSTB HSPE1 BOD1L1 LBH AKAP9 RPL34 NFKBID NME1 GPR183 N4BP2L2 P4HB LSP1 EIF1AY ANP32B NDUFB3 ATF7IP LGALS3 CD180 LAPTM5 TRAM1 BCL11A S100A6 SPINT2 H2AC11 TCL1B JUNB EVA1B SPOCK2 LYN IQGAP1 SERBP1 MTHFD2 FOS PNRC1 ANP32E TXN YWHAZ CD83 CCNB2 FABP5 TMED10 COBLL1 CDC20 H4C3 MT-ND3 SSR4 CLIC1 SMCHD1 CXCR4 ITGB1 TMSB10 MT-ND2 IGLL5 EBI3 RBM17 CHEK1 GRB2 CBLB TSPO YBX1 MKI67 EZR DAPP1 ARHGAP30 FTL SEC11C LTB TUBA1C PPM1K MPEG1 ACTG1 CD27 KDELR2 PYCARD H2AC16 ZNF791 CTSD YPEL3 SELENOS USP6NL STK17A RGS13 CADM1 CEP55 TNRC6B PTPRC GGA2 S100A4 NOL4 NPC2 HMGB2 NFKBIZ RNASET2 GTSE1 ST6GAL1 ITM2B APBB1IP AICDA HSH2D CCT2 GMDS HLA-DMB OTUD5 SPCS1 FCGR2B ATP5MF ST6GALNAC4 SELENOK PDIA6 TES CTHRC1 FMNL1 SPCS3 MYBL2 SLC2A5 NUCB2 CD24 BCL2A1 GRK6 UBE2C DDX5 CD74 SEC61G H2AC6 PARP14 IDS LDHA ZWINT CD79A TK1 ZFP36L2 OSBPL10 BACE2 MBD4 GSTP1 UBE2T ZFP36L1 RUFY3 BUB3 FEN1 ACTR2 ZEB2 RBM39 PDLIM1 TMEM106C TOP1 CENPM SYNGR2 COX17 HLA-E HSP90B1 HSPB1 RPS18 HMMR CD40 UCP2 ATP5PF STK17B LMO2 FBP1 LIMD2 CD63 HLA-DQA1 SP140 COX7B SSR3 SMARCB1 DAD1 SPI1 OSTC PIM2 ZFP36 CDK2AP2

Column: mmc12.xlsx-Sheet1-Unnamed_2
Genes (6): CD4 TREM2 CD68 CD27 HLA-DPB1 FCGR3A

Column: mmc13.xlsx-S5A_PvsD_B1-Supplementary_Table_5A_Differentially_expressed_genes_of_MKI67_B1_subset_between_PCNS-DLBCL_and_ecDLBCL_by_scRNA-seq
Genes (246): MIB2 KLF2 TMSB10 TFRC PRMT1 CD72 CCDC6 SQSTM1 RAB29 ENO1 NAP1L1 FABP5 AHNAK MARCKSL1 PSMB9 S100A10 CCDC85B CFLAR B4GALT1 HLA-DMB EVI2B FAM162A IER2 NUCKS1 AICDA FOS JCHAIN PLBD1 HLA-B RHEX CLIC1 PYHIN1 TMBIM6 DUSP2 BPTF SYNGR2 HLA-DPA1 BID CD69 CXCR4 CENPF ZNF107 LDHA STOML2 PA2G4 NFKBIA GPX4 TRPM4 HLA-E SERBP1 CD47 PDIA6 TNFRSF13B DNAJA1 GPR183 LYL1 SMARCB1 EZR ZFP36L1 GGA2 SH3BP5 EIF4B GAPDH HLA-DMA ARPC2 GNL3 YBX1 TOMM40 ISG20 MANF TPM2 LTB NAPSA FEZ1 PPP1R2 PSMB8 LGALS3 CCT2 HLA-DPB1 HOXA10 UBL5 TMPRSS6 CD99 HLA-C HSPB1 H1-3 AK2 COBLL1 KIAA0040 PRDX6 EBNA1BP2 ATF5 HNRNPDL SLC2A5 MAP2K6 EAF2 LGALS1 RGS13 EEF1A1 ATP5F1D ASPM NDUFC2 SLC38A1 LMO2 MGST1 CNPY2 HILPDA SLA CD81 ALOX5AP CD52 FKBP11 H2AX CRIP1 CPNE5 LPP TMSB4X TOMM20 MT2A CD320 PHB2 FMNL1 PNP SMC1A PPHLN1 S100A16 BAG1 PIM2 MTDH HSP90B1 HMMR GOLGA4 SLC25A3 IL2RA TOMM7 DARS1 NME1 PYCARD PTPN1 DECR2 AQP3 UBE2N ZNRF1 LDHB EIF1AY CDK4 CCR10 PLAC8 COMMD6 H1-4 IMPDH2 TCEAL9 ACAP1 IRF4 FBL S100A11 YBX3 MRTO4 UQCRH NEK6 PABPC1 FAM107B ATP5MC2 AIM2 H3C8 LBR HLA-DRA CAPG SERPINB9 GZMH VIM COTL1 HDAC7 ALDH5A1 SMIM14 CSTB AHR PEBP1 S100A4 TUBA1B SHISA8 FKBP5 HLA-DRB1 LSP1 GOT2 EVL SRM SERF2 STAT3 HLA-DQA1 DMD GMDS PHGDH GZMB CORO1B BEX3 PTGES3 HLA-DQB1 SERPINB1 ACTG2 TPI1 BRI3 H1-5 CD44 IRAG2 APEX1 MTHFD2 TUBA1C HLA-DRB5 AKAP13 RAN PHACTR1 P2RX5 FKBP4 SRSF9 MRPL20 RILPL2 ERP29 DOK3 EMP3 ATP5F1B HLA-A ATP5IF1 UBA1 SIT1 BATF NPM1 H2AC14 HNRNPA1 TSPO JUND NACA B2M CALR IL10 PHF6 GPR160 SYNGR1 ANXA6 UBE2R2 CCND2 NDUFA1 MS4A1 DDIT4 TBC1D10C JUN

Column: mmc13.xlsx-S5B_PvsD_B2-Supplementary_Table_5B_Differentially_expressed_genes_of_PTTG1_B2_subset_between_PCNS-DLBCL_and_ecDLBCL_by_scRNA-seq
Genes (313): BID TPI1 NDUFA12 COTL1 LMNB1 TES JCHAIN NSMCE1 SYNGR2 NME1 NUDT5 PARP14 LYL1 TPX2 CD53 LSP1 HILPDA MDM4 SSBP1 H2AX MARCKS HCST IER2 STX7 PEBP1 ERH S100A11 SPINT2 COX4I1 FAM111B SOD1 ATF5 AICDA BATF FBL DEK HLA-B PHF6 VIM GNL3 PRDX6 NDUFAF3 PYHIN1 FABP5 CYBB BRI3 UBE2S SRM DUSP2 CAPG EBNA1BP2 NPM1 UQCRH ATAD2 VPREB3 PPIB SMC1A CNTRL USP22 HLA-DRB1 CD72 ATP5PO TMSB4X NDUFS7 GOT2 ZNF106 PPDPF PHB2 HDAC7 CDCA7 SPTAN1 GTSE1 NDUFB8 RGS13 GPI NCOA3 RBM39 EVI2B TOP2A GPR34 CD44 SLA SGPP1 NCOR1 EAF2 MIB2 PPP1R14B NAPSA DDIT4 MNDA HRK PRC1 MGST1 S1PR4 AHR SH3KBP1 HSPB1 CDV3 HNRNPA1 LGALS3 FKBP5 GADD45GIP1 CYC1 TCL1A ACTG1 DECR2 NAA10 PIM2 CSTB CDC40 NUSAP1 NDUFC2 PHB1 NHP2 AHNAK ACTG2 TSPO LRRFIP1 TPM3 HINT1 PRDX2 ZEB2 SSR4 S100A10 HSPA5 MKI67 JUND MRPL20 TUBB4B SELL CYTH1 HMGN2 AURKB NDUFV2 CEP55 PGAM1 PDCD5 YWHAZ SAMD1 TSC22D3 TUBB6 GPX4 ATP5MC2 ATP5MC3 SNRPD2 HP1BP3 MFHAS1 TLE5 H1-2 FAM107B NDUFB2 GPSM3 SLC25A5 PSME2 SPCS1 CRIP1 FMNL1 MSH6 PABPC1 TOMM5 ERP29 UBA1 CFLAR C12orf75 HLA-DRA TMSB10 EZR ALDH5A1 CD70 LDHB EIF4B AKAP13 MAZ NFATC1 DCAF7 PNISR BANK1 PRMT1 CPNE5 CAMP IQGAP1 LITAF SNRPE CAP1 PDIA3 H4C3 APEX1 CCND2 KLHL14 GMDS EVL RNASEH2C KLF2 BRCA1 PPP2R3B ANXA6 SYNRG GCHFR SNU13 IMPDH2 NFKBIA ENO1 FTH1 CCT2 CYBA EIF1AY CD69 HLA-E CD99 MS4A1 COX6A1 IFITM2 SERPINB1 SEC11C RABAC1 NDUFS8 BPTF PHACTR1 APRT EMP3 ACAP1 BUD23 GTSF1 RGS16 MYL12A IL10 TSTD1 SYNE2 MANF RAN TMBIM6 MYH9 GGA2 GRB2 TCEA1 AK2 USP9X PTMS HMGB2 SPTBN1 RAD21 KPNA2 PSMA7 SLC25A3 BAG1 ACTB NDUFAB1 PAICS H3-3B DNMT1 SRSF9 MBD2 NOPCHAP1 EIF5A LGALS1 DOK3 PLBD1 HSP90B1 SNRPF ID3 CALR STOML2 TRPM4 PA2G4 CCT8 BEX3 GAPDH YWHAH TPM2 CCDC85B LSM8 TCL1B OSBPL10 CD52 FAM162A ATP5F1D PPA1 YBX3 DMD ATP5F1B KLF6 SWAP70 WDR76 PLIN3 PDIA6 UBE2C CCR10 HLA-DRB5 APBB1IP MSN ITGB1 RAB29 SLC2A5 CHCHD10 HLA-DQA1 ARHGDIA NAP1L1 TCEAL9 SIT1 LDHA MYL6 CLIC1 BIRC5 NACA FKBP11 IRF4 MYC SERPINB9 TK1 STMN1 CNPY2 TBC1D10C SMC4

Column: mmc13.xlsx-S5C_PvsD_B3-Supplementary_Table_5C_Differentially_expressed_genes_of_BTG1_B3_subset_between_PCNS-DLBCL_and_ecDLBCL_by_scRNA-seq
Genes (278): STOML2 NSMCE1 HLA-C AHNAK RGS16 IQGAP1 TMBIM6 H1-2 SAMSN1 EGR1 PHAX CDHR3 RSRP1 PHB2 AKAP13 PHACTR1 USP9X HSD17B10 HLA-B SLC38A1 ISG20 BANK1 ITGB1 CFLAR TK1 MX1 BIRC3 CYTIP STMN1 OSBPL10 NFATC1 EIF4B NAPSA HLA-DRB5 EIF5A LPP NDUFA12 CCDC191 UQCRH ATF5 PPA1 HMGN2 LSM8 NUDT5 FOSB GAPDH CCR10 AURKB COX6A1 TIMM13 VIM NDUFB9 VPREB3 LTB CCT2 BID HSPH1 PAICS TPM2 HMGB2 TSTD1 MSN ANXA6 GOT2 HDAC7 BATF TPI1 ARPC3 BTF3 MKI67 ACTG2 SMCHD1 FBXO5 H2AC20 SLC25A5 HSPB1 ACP5 EIF3K MYH9 NCOA3 SHISA8 SIT1 TXNIP ERH PLBD1 IL10 PNRC1 SLA B2M PSMA4 PPHLN1 RAN HSP90B1 BAG1 MZB1 ACAP1 ATP5F1D LGALS1 CYBB ATP5MC2 RABAC1 APEX1 LDHA CLIC1 STK17B HLA-DQB1 MS4A1 YWHAH SERPINB9 S100A10 NPM1 UBE2L6 DDX54 CD99 APRT TBC1D10C BEX3 MYL6B PIM2 RGS10 CD52 GPR34 NME1 YPEL3 GTSF1 LDHB TES SLC2A5 CAPG SOD1 YBX3 PABPC1 HLA-DRB1 SSBP1 CORO1B POMP NDUFC2 FAM111A PYHIN1 HINT1 FAM111B HIF1A NAP1L1 TSPO GPI KLF6 BHLHE41 PEBP1 DUSP2 IER2 NOPCHAP1 LTA4H ERP29 STX7 AP3S1 DUSP1 NACA MFHAS1 AICDA CDK5R1 SMC1A PRDX6 HNRNPA1 PSME2 EMP3 SNRPE NDUFB8 AHR DBI BTG1 GGA2 OS9 CALR SNRPD2 DOK3 CLTA MYL6 CPNE5 HLA-DQA2 GCHFR SRSF9 IFI16 GMDS FABP5 MACF1 FAM107B SRM SLC25A3 PPIB FTL LYL1 C1QBP S100A11 RAB11FIP1 FMNL1 FOS FAM162A DECR2 TYMS EZR RFTN1 SAMD1 PA2G4 EVI2B LITAF MYC CHMP2A FKBP11 PCGF5 PHB1 H4C3 JUND ENO1 ATP5PO S1PR4 ATAD2 CD44 ANP32A CDKN2D TCEAL9 HCST KLF2 GPX4 TMEM123 EBNA1BP2 FKBP5 PGAM1 KLHL14 FCMR ATP5MC3 ASB2 HLA-A TUBB PRMT1 H1-5 PRDM15 RAB29 ATP5F1B EEF1A1 NDUFV2 TSHZ2 ZNF106 H2AC6 RRM2 CCDC6 UBA1 CD70 PNISR DMD H2AX MARCKS FTH1 ID3 PDIA3 DEK LGALS3 SGPP1 IMPDH2 CCDC107 CD24 HLA-DRA COX4I1 CCND2 FBL NUSAP1 DMAC1 TRPM4 CRIP1 CD72 PSMA7 DDIT4 H2AC11 SNRPF HLA-DQA1 TAGLN2 CCT8 LRRFIP1 HRK

Column: mmc13.xlsx-S5D_PvsD_B4-Supplementary_Table_5D_Differentially_expressed_genes_of_BCL2A1_B4_subset_between_PCNS-DLBCL_and_ecDLBCL_by_scRNA-seq
Genes (353): KLF2 MYL6 ENO1 ARHGDIB HCST SUB1 AP2S1 DUT COX5A ACTG2 ZNF593 OSBPL10 FKBP11 BAG1 SLA APEX1 ATP5MC3 IMPDH2 ATP2B1 MECP2 LBH STK17A PSMA4 PPP1R14B CD52 SGK1 CCT8 RIPOR2 CTSH HSD17B10 PSMD13 HLA-DPB1 REEP3 SHISA8 SNRPB HMGA1 AP3S1 PNISR NDUFA12 KLF6 UQCRFS1 PRDX4 ATP5F1D PGAM1 DNAJC5B NAP1L1 TSTD1 POLR2J3 SNRPE NDUFB8 SH3BGRL SRSF9 HLA-DOB PA2G4 VOPP1 RAB29 NOP56 SMC1A UNC119 HNRNPA1 PYCARD ITPKB CYBA SWAP70 TPI1 ARPC3 CYBB PPP1CC TRPM4 LMO2 CRIP1 MGST1 AHNAK ZMAT3 TKT PTPRC PNRC1 DBI ATP5PF PCNA HLA-DRA PSMB3 ITGB2 EBNA1BP2 SSBP1 KCNMA1 NDUFA1 TUFM DHRS9 MAGOHB NSMCE1 NPM1 SIT1 NDUFC2 HLA-C AHR HTR3A GPSM3 RUVBL2 TMBIM6 BEX3 TUBA1C PAICS PPDPF HLA-B FKBP1A NDUFB6 POMP CCDC85B AK2 PSMB2 CLNS1A PHACTR1 EXOSC3 SQSTM1 VPREB3 DMD GAPDH TOMM5 HLA-DQB1 PNKD LTA4H PUM3 BTG1 PSME2 AKAP9 NACA TIMM13 SHMT2 CCND2 EIF3E CREBRF PPA1 FAM162A NHP2 CHMP2A DECR2 HLA-DRB1 DDX17 NASP SERBP1 PARP14 NEK6 PARK7 CYTH1 PNP TES FEZ1 PTGES3 PSMA7 UBE2L6 CLTA PRDX6 GOT2 CUX1 XIAP PSMB5 MYC IMP4 HLA-A APRT IGL CD99 GMDS ITGAX PHB1 HLA-DQB2 HLA-DMB TCEAL4 ITM2B NDUFB9 FOS LSM8 SLC2A5 GADD45GIP1 DSTN COX4I1 SPINT2 CD22 JUND SNRPF PTPN6 AICDA SLC25A5 COX7B AURKAIP1 AKAP13 PLBD1 UBE2N IFITM2 MRTO4 STAG3 ERCC6L2 TAF1D MCM5 RANBP1 MEF2C VIM CFLAR HLA-DPA1 NOPCHAP1 LTB TAGLN2 CDK4 LGALS3 TSPO RGS16 FKBP4 SNRPD2 MDFIC PSMD7 ECH1 HLA-F PHB2 IER5 TMSB4X H3-3A NDUFV2 PRMT1 TCL1A TUBA1B CCT2 CCR10 NCOA3 SPINK2 BPTF HSP90B1 GPX4 SASH3 DUSP2 SRGN ATP5F1C HNRNPDL GPI RAN STRAP IFT57 LDHB CORO1B ACTB GTSF1 MS4A1 TSC22D3 PEBP1 HLA-E LDHA HLA-DQA1 STOML2 SPIB SRM ZNF106 C1QBP TLR10 PSMA5 SOD1 LIMS1 DUSP1 GPR137B HLA-DRB5 UBA1 CALR ALDOA BANK1 ANP32A ATP5F1B NDUFB11 EBI3 FAM9C CD72 UQCRH CD69 HSPB1 ANXA6 FABP5 S100A4 ANKRD33B HOPX CD74 BCL2 BID JCHAIN CFAP251 PTMA IL10 CXCR4 CD82 KLHL14 PPHLN1 CYC1 GPR34 GNL3 RNF213 PSMA3 PABPC1 BTF3 ATP5MC2 TOMM7 YBX1 NIFK COX6A1 SELL ATF5 DCUN1D5 TSFM FBL NME1 TPM2 SLC25A3 DOK3 LGALS1 MYO9A NUDT5 ATP5PO H2AZ1 IDS CSTB NAPSA WDFY4 PSMD8 DENND3 NDUFAB1 TOMM40 HNRNPD DDIT4 OTULIN COA4 ERP29 GATM MZB1 RAB3GAP2 ERH PDCD5 EXOSC5 MIB2 TMEM147 PIM2 SNU13 FAM107B HLA-DMA EGR1 REXO2 CLIC1 CYCS MACF1 YBX3 NDUFA9 RABAC1 ARHGAP44 PKM EIF5A ZMAT1 COX7A2 TNFRSF13C

Column: mmc13.xlsx-S5E_PvsD_B5-Supplementary_Table_5E_Differentially_expressed_genes_of_IgL_B5_subset_between_PCNS-DLBCL_and_ecDLBCL_by_scRNA-seq
Genes (431): C1QBP MDM2 ARHGAP44 PRDM1 JCHAIN HLA-DOA LGALS3 HSP90B1 STAG2 CORO1A ECH1 GOT2 FABP5 TENT5C PGAM1 TRAPPC2L LRPAP1 MGMT A1BG COPZ1 RGS2 NDUFB4 OS9 ANXA2 ALOX5AP SLA KIAA0040 BPTF LMO2 DERL3 GPX4 WDR1 DAD1 NSMCE1 ME2 H3-3A POLR2L MANF COMMD6 TPM4 FAM9C TNFRSF17 RAN NME3 MCUB TSC22D3 PTPRC HCK PACSIN2 BNIP3 ZFP36 HNRNPA1 RGS1 P4HB RAB29 PRKACB SELENOS PGK1 PAICS RASGRP3 CD72 CCDC191 PRMT1 PSMB3 IRF2 GATM PDIA3 ATF5 S100A4 PSME2 PRDM15 EIF5A HLA-DMB RGS16 NOL4 SRSF9 TUBB4B LMAN2 DENND6B TCF4 ZNRF1 PABPC1 BRI3BP BEX3 PTMA MFHAS1 AURKAIP1 APEX1 FBP1 SEC61G JSRP1 NDUFB11 TSTD1 EVI2A SLC25A3 VOPP1 HMGA1 TCL1A DDIT4 REEP3 VPS35 COTL1 TRPM4 ZNF706 PSAP SOX4 COX6B1 ERH HLA-E DEK POLR2J3 IGLL5 SHMT2 VPS28 SNX10 STAG3 REXO2 DDX24 ST6GALNAC4 FEZ1 TMED9 PCLAF BATF BCL2 LRIF1 SPMIP7 BTG1 DSTN PIM2 SLC25A4 HLA-DMA BUD23 SRGN BCAT1 COX7A2 DNAJA1 RAC2 MYDGF CCT8 TOMM5 PFN1 ASH1L ACBD3 HM13 ATP5MC3 GAPDH TPM2 PSMD8 AP2S1 AKAP9 BTF3 CCR10 CYBA DENND3 H1-4 MYL6 HMGN1 TUBA1B UFC1 CTSA HIVEP3 LTB TCEAL9 UBE2S GNAS ARID5B SELL RGS13 LMAN1 FOS COL9A3 RGS10 TCEAL4 NUSAP1 AIM2 ARF1 RABAC1 H1-2 IER5 KLHL14 POU2AF1 SUB1 IGL SRM TUFM SERF2 XBP1 ZMAT1 CRB3 NDUFB3 CD74 ATP1A1 PTPN6 HLA-DRA CYSTM1 SELENOK SSR4 SLC25A5 CCND2 MZB1 HDIP1 LIMS1 NEK6 SRP72 RRBP1 HLA-DPA1 RHEX CD79A SPOCK2 HLA-DPB1 COX4I1 B2M FKBP11 DUSP22 OSBPL10 PPDPF SOCS3 TMBIM6 DDX54 MAP1LC3A TFF3 CFAP298 SNRPF NDUFC2 CD55 CD48 XIAP NAPSA CALR LBH HERPUD1 CRIP1 PHACTR1 LAPTM5 NUCB2 DUSP2 DNAJB6 PRDX6 SEMA4A PIEZO2 C1QB GRHPR KCNMA1 NPC2 IDS HSBP1 ZNF106 CLTA ORC6 TMEM208 HILPDA LDHB CALM3 HLA-B MYBL2 CKAP4 ACADVL HSPH1 RNF213 SNRPD2 TXNIP CREBRF UBALD2 BID HSPB1 MCM5 CTSZ CIITA DNAJC1 CD52 SDF2L1 HNRNPDL SIT1 LTA4H IRF8 CD44 AQP3 PA2G4 SNAP47 DNAJB9 PARP14 RPN2 ATP5F1C P2RX5 HLA-DQB1 BUB3 HOPX CRELD2 ANKRD12 VASP PCGF5 VPREB3 NDUFV2 NCOA3 JUN FCMR SPIB MYO9A FKBP2 MECP2 KLF6 MS4A1 SPCS3 LY86 MAP7D3 CHMP2A KLF13 EIF3E ENO1 PNISR DDX39A PNP S100A6 HLA-F BIRC3 GZMB AP3S1 TRIM56 EVA1B CAMP TALDO1 PTPN18 CPEB4 PSMA1 ATP5F1B TSPO TOMM7 LDHA TYROBP STK17A TPI1 TECR SLC2A5 ACTG1 PDLIM1 PPIB STX7 HCST DHRS9 SSR3 S100A13 N4BP2 NME1 COX6A1 GNG11 STRBP JUND UBE2N PKM SPCS1 H4C3 NDUFB9 ARPC3 IMPDH2 HNRNPD ALDOA BAG1 SF3B5 DBI ACSF3 NDUFB8 PDIA6 UQCRH HMGB2 CCDC88A SCRN1 IL10 CTHRC1 FKBP1A H2AC19 SPCS2 SPINT2 ACTG2 IFT57 UQCRQ CTSD ATP5PO GTSF1 ITGB2 CD99 ASB2 ZMAT3 CSTB COX5A PPP1CC SH3KBP1 TUBA1C CD27 HLA-DRB1 NEIL1 BTG2 ARL6IP1 GRN SNRPE HLA-DQB2 HLA-DOB EEF1D NOPCHAP1 ADTRP CCT2 ZFP36L2 GPR34 ERP29 SH3BGRL LAX1 U2AF1L4 JMJD4 PYCARD AKAP13 H2AC6 FXYD5 DNAJC5B DMD OTUD5 KDELR2 COX7B ATP5F1A PSMD13 EPCAM PLBD1 SPINK2 ANKRD37 RAB11FIP1 ARHGDIB PARM1 HLA-DQA1 CXCR4 DDX17 SAT1 PRDX4 SEC11C

Column: mmc13.xlsx-S5F_PvsD_B6-Supplementary_Table_5F_Differentially_expressed_genes_of_MZB1_B6_subset_between_PCNS-DLBCL_and_ecDLBCL_by_scRNA-seq
Genes (283): SNRPD1 UBE2S VPS28 BIRC3 MZT2A TMED9 ARID5B PYCARD AHNAK TOMM7 LBH KLF13 H2AZ1 FKBP11 COL9A3 IRF4 ITM2B DERL3 H1-2 HLA-E CISD2 SYNGR1 ERP29 GPX4 PFN1 PDIA4 CD99 TSTD1 HLA-DRA SELL RACK1 DEK ERLEC1 SPINT2 TPI1 TMEM258 PDIA3 BRI3 CD9 SSR3 ADA TRPM4 FKBP1A GPR160 OTUD5 CHCHD6 H2AC6 ADTRP TNFAIP8 CPEB4 LDHA EEF1D HLA-DPB1 GZMB ATF5 GAPDH LGALS3 COX4I1 AQP3 NPC2 TAF1D JCHAIN TFF3 LRPAP1 H4C8 BCL2A1 PRDM1 CNPY1 HCST LMAN1 SHISA8 PLPP5 VPREB3 LDHB PDXK CKAP4 TOMM5 DNAJB11 TMEM208 COX7A2 ADM TECR HLA-DMB SELENOS PIM2 CLDN14 RABAC1 MS4A1 ZFP36 DDIT4 ACBD3 KDELR2 NSMCE1 TENT5C HLA-DOB CD37 RAB11FIP1 H2AC19 SEPHS1 DSTN CD79A STOML2 EEF1B2 S100A10 LTB DENND6B GADD45A ANKRD37 SYAP1 HSPA5 P4HB PRDX4 SRM CXCR4 CTSA KLF2 ARF4 TXNIP EPCAM EIF5B SOCS3 SELENOK RAB29 TCL1A VCP PSAP SRGN UQCRH PKM TMED10 TIMM17A HLA-B BEX5 KRT18 SELENOM ARF1 RRBP1 C1QB CAMP PHACTR1 ACTG2 CD59 LYL1 BRI3BP USP48 UFC1 PDIA6 EPRS1 SPCS1 SSR4 UFM1 XBP1 IL10 RGS10 COPZ1 TXNDC15 CNPY2 MANF NUCB2 HSP90B1 TSPO BCL2 PGAM1 HSPB1 CD72 SDF2L1 SLC25A3 CHST2 GCHFR CRELD2 MYDGF RGS16 ASB2 VIM PPIA SEC11C HLA-DQA2 HLA-C CD24 EIF3J MAP1LC3A COMMD6 CCND2 MLEC JUN TCEAL9 MZB1 CRIP1 CD55 TMBIM6 CORO1B CD44 TMED2 BHLHE41 STMN1 DDX54 PABPC1 CENPP DNAJB9 BTG2 PDIA2 PRDM15 TRIB1 B2M HSPH1 KLHL14 GNAS CD79B SIL1 GTSF1 DAD1 GPSM3 JSRP1 BEX3 ALOX5AP BAG1 NFKBIA CREB3 PPDPF CALR EMP3 SELENOH RGS2 IRF2 UBALD2 ACADVL MYL12A MGMT NDUFB6 SIT1 REXO2 POU2AF1 BCAS4 MARCKSL1 HERPUD1 DNAJC1 CTSD DUSP2 CD52 FBP1 HLA-DQA1 PPIB SEC61G CYBA SH3BGRL PTPN18 HLA-DQB1 SPIB FTH1 HM13 TPM2 LGALS1 DDOST HDAC7 CLPTM1L NDUFB4 MZT2B JUND NAPSA CD27 CCR10 ERGIC3 TMEM59 SEC62 PLBD1 PACSIN2 SRSF9 QPCT ZNRF1 DERL1 RGS1 OAZ1 UQCRQ BUD23 LMAN2 LAX1 OS9 FKBP2 ATP5F1B S100A11 SPAG4 CHCHD10 SPCS3

Column: mmc13.xlsx-S5G_PvsS_B1-Supplementary_Table_5G_Differentially_expressed_genes_of_MKI67_B1_subset_between_PCNS-DLBCL_and_SCNS-DLBCL_by_scRNA-seq
Genes (182): S100A10 CCND2 TMSB4X NSA2 SGK1 POLR2L HLA-A PCNA ENTPD1 FAM162A CSTB IL10 GYPC CD44 BST2 HNRNPA2B1 MRPL52 HLA-DPA1 DUT LGALS1 HMGB3 SERPINB9 RUBCNL IKZF3 PPP1R2 TMEM258 JCHAIN MT2A PEG10 PLAC8 TPI1 PSIP1 IL2RA GADD45B COBLL1 BIK CD79B SDHD FOXP1 PMAIP1 HLA-DRB1 C12orf75 CCL17 HMGN3 DMD CORO1B FAM107B HLA-C B4GALT1 RGS13 GZMB GCHFR TCL1A TYROBP LBR TAGLN2 COPS9 TESC CD69 CLIC1 HLA-E CHCHD2 NDUFAF3 FABP5 AQP3 HSP90AA1 H1-3 HLA-DQA2 AIM2 SMC1A H2AZ2 TCEAL9 CD59 RCSD1 PRKCB P2RX5 POLD2 TK1 PHGDH SIVA1 CINP SH3TC1 ACTB AHR SOD1 CDKN3 BHLHE41 EIF5 PIM2 SEC11C TMEM14C EBI3 HLA-B MBD2 COTL1 SQOR SUB1 MGMT MYC NAPSA BCL2A1 GPR183 USP9X SIT1 EEF2 YBX3 IMPDH2 PPIA SERF2 OAZ1 SLC2A5 EIF1AY CD72 TUBA1B SMARCC1 UQCC2 ESD UBE2C VOPP1 MORF4L2 CXCR4 WWC3 HSPA1B TCF25 NUCKS1 PTPN7 SOX4 CFAP251 H1-5 NDUFB1 PSMA2 GMFG RAB11FIP1 CUTA H1-4 BEX3 DUSP2 GPX4 MANF ARMCX6 PLEK UBL5 TNFRSF13B ANP32E SLA DNAJA1 BLK ITGAE ENO1 TUBA1A SLIRP CD37 HTR3A GSTP1 SYK RHOA MRPS21 PRDX6 ATP5F1E UBE2N LGALS3 ICAM3 ATP5ME FTL IRAG2 RAN CALM3 TSC22D3 ZNF106 MAP2K6 ATP6V1E1 S100A11 TCEAL3 UQCRB BAG1 HSPB1 DNAJB1 TCL1B GZMH UCP2 FADS3 RAB29

Column: mmc13.xlsx-S5H_PvsS_B2-Supplementary_Table_5H_Differentially_expressed_genes_of_PTTG1_B2_subset_between_PCNS-DLBCL_and_SCNS-DLBCL_by_scRNA-seq
Genes (156): FAM107B SIT1 HLA-DQA2 DUSP2 GMFG TOP2A RAN BLK HLA-DMA STK17A P2RX5 CARHSP1 ITM2B RABAC1 LMO4 ATP5F1D MGMT SOX4 VIM BTG1 CCL17 EIF5 DMD RFTN1 SGK1 NUCKS1 DYNLL1 PHGDH SMC4 SDHD CENPF HSP90AA1 FTL BAG1 LGALS3 GCHFR KPNA2 ARL6IP1 BEX3 HLA-B NCF1 ARPC3 SLC2A5 KLF2 HLA-A CAMP PIM2 TUBA1C MYL6 ZNF106 MNDA SQOR PTPN7 NDUFAF3 SH3TC1 BCL2A1 VOPP1 DDIT4 HNRNPA2B1 HMGN3 TMEM243 SPINT2 HLA-E FAM162A RGS2 BIK ATP5MJ MKI67 UBB FCMR IL10 TK1 H2AZ2 UBE2C UBA1 RGS13 HMGB3 S100A11 SMC1A HLA-DPA1 TMSB4X GPX4 CCNB1 ZFP36L1 GPR34 TCL1A ESD TUBA1B HLA-DPB1 CDC20 LTB ITGAE TESC LDHA CHCHD2 SOD1 CUTA HLA-C MBD2 SIVA1 PGAM1 HSPB1 ALOX5AP CDKN3 CHCHD10 CD74 CD79B JCHAIN TUBB4B EEF2 TPI1 TSC22D3 EIF1AY USP9X COBLL1 CALM3 RHOA CD79A RUBCNL WWC3 BNIP3 CCNB2 SUB1 S100A10 ACTB NAPSA TRAPPC1 ATP6V1E1 GSTP1 ZFP36L2 CD69 LSM8 CCND2 VPREB3 SMARCC1 FABP5 SPCS1 MYC TUBA1A YBX3 NSA2 BHLHE41 PMAIP1 BCAS4 CALM2 LBR BLM DDX3X ENO1 TNFRSF13B PPP1R2 ASPM CD37 SMIM14 VAMP8 SYPL1
